Paper: PMC12455156
Gene lists read by software from the paper's tables and supplementary files (Rummagene). Names were converted to human gene symbols, whatever the organism studied; row order is not kept.

Column: IJOG-2025-9962311-s002.xlsx-Sheet1-Supplementary_Table_1_List_of_autophagy-related_genes
Genes (776): ABHD5, ABL1, ABL2, ACBD5, ACKR5, ACLY, ACP2, ACSL1, ADIPOQ, AGER, AGFG1, AGT, AGTR1, AGTR2, AKT1, AKT1S1, AKT2, AKT3, ALB, ALPI, ALPL, AMBRA1, AMFR, ANXA7, AP1AR, AP1B1, AP1G1, AP1G2, AP1M1, AP1M2, AP1S1, AP1S2, AP1S3, AP2A1, AP2A2, AP2B1, AP2M1, AP2S1, APAF1, APOL1, APOL6, APP, ARF6, ARHGAP26, ARL2, ARNT, ARSA, ARSB, ATF4, ATF6, ATG10, ATG101, ATG12, ATG13, ATG14, ATG16L1, ATG16L2, ATG2A, ATG2B, ATG3, ATG4A, ATG4B, ATG4C, ATG4D, ATG5, ATG7, ATG9A, ATG9B, ATIC, ATM, ATP13A2, AURKA, BAD, BAG1, BAG3, BAG6, BAIAP2, BAK1, BAX, BBC3, BCKDHA, BCL2, BCL2L1, BCL2L11, BCR, BDNF, BECN1, BID, BIRC2, BIRC5, BIRC6, BMF, BNIP1, BNIP3, BNIP3L, BOK, BRCA1, BST2, C19orf12, C9orf72, CALCOCO2, CAMK1, CAMK4, CAMKK2, CAMP, CANX, CAPN1, CAPN10, CAPN11, CAPN12, CAPN13, CAPN14, CAPN2, CAPN3, CAPN5, CAPN6, CAPN7, CAPN8, CAPN9, CAPNS1, CAPNS2, CASP1, CASP2, CASP3, CASP4, CASP8, CASP9, CAST, CAT, CATSPER4, CCL2, CCND1, CCND3, CCR2, CD38, CD4, CD46, CDKN1A, CDKN1B, CDKN2A, CDKN2D, CEBPB, CFLAR, CHEK1, CHMP2A, CHMP2B, CHMP3, CHMP4A, CHMP4B, CHMP4C, CHMP6, CHRND, CHUK, CIP2A, CISD1, CISD2, CLEC11A, CLEC12A, CLN3, CLTA, CLTB, CLTC, COPZ1, COX5A, CSF2, CSHL1, CSNK2A1, CSNK2B, CTNNB1, CTSB, CTSD, CTSL, CTSV, CX3CL1, CXCL12, CXCR3, CXCR4, CYB5A, CYBB, DACT1, DAP, DAP3, DAPK1, DAPK2, DAPK3, DCN, DDIT3, DDIT4, DENND3, DEPTOR, DICER1, DIRAS3, DLC1, DNAJA3, DNAJB1, DNAJB9, DNM1, DNM1L, DNM2, DNM3, DRAM1, DRAM2, DUSP4, DVL2, E2F1, EDEM1, EEF1A1, EEF2, EEF2K, EGFR, EI24, EIF2AK1, EIF2AK2, EIF2AK3, EIF2AK4, EIF2B1, EIF2S1, EIF4E, EIF4EBP1, EIF4EBP2, EIF4EBP3, EIF4G1, EIF4G2, ENG, EP300, EPG5, EPHB2, EPM2A, EPO, ERBB2, ERBIN, ERFE, ERN1, ERN2, ERO1A, EVA1A, EXOC1, EXOC2, EXOC3, EXOC4, EXOC5, EXOC6, EXOC7, EXOC8, FADD, FAS, FBXL2, FBXL20, FBXO7, FIS1, FKBP1A, FKBP1B, FKBP8, FLCN, FLT3LG, FN1, FOS, FOXO1, FOXO3, FUNDC1, GAA, GAB1, GABARAP, GABARAPL1, GABARAPL2, GABBR2, GAPDH, GATA4, GFAP, GFER, GHRL, GJA4, GLIPR2, GNAI3, GNRH2, GOLGA2, GOPC, GPR18, GPR37, GRB2, GRID1, GRID2, GRP, GSK3B, HARBI1, HDAC1, HDAC10, HDAC2, HDAC6, HERC1, HGS, HIF1A, HIVEP2, HMGB1, HMOX1, HRAS, HSF1, HSP90AA1, HSP90AB1, HSPA5, HSPA8, HSPB8, HSPG2, HTR2B, HTT, ICMT, IDO1, IFNG, IFNGR1, IGF1, IGF1R, IKBKB, IKBKE, IKBKG, IL11, IL17A, IL1B, IL2, IL24, IL3, IL33, IL6, INS, INSR, IRGM, IRS1, IRS2, IRS4, ITGA3, ITGA6, ITGB1, ITGB4, ITPR1, ITPR2, ITPR3, JUN, KAT8, KDM4A, KDR, KEAP1, KIF25, KIF5B, KIF5C, KLHL24, KRAS, KRT18, LACRT, LAMP1, LAMP2, LAMP3, LAPTM4B, LARP1, LEP, LEPR, LETM1, LMX1B, LRRK2, LRSAM1, LZTS1, MAF1, MAP1LC3A, MAP1LC3B, MAP1LC3C, MAP1S, MAP2K1, MAP2K2, MAP2K4, MAP2K7, MAP3K14, MAP4K3, MAPK1, MAPK10, MAPK14, MAPK3, MAPK8, MAPK8IP1, MAPK9, MAPKAP1, MAPT, MBOAT4, MBTPS2, MCL1, MCOLN1, MCOLN3, MDM2, MEFV, MEGF10, MET, MFN1, MFN2, MFSD8, MID2, MITF, MLST8, MMP10, MTCL2, MTDH, MTMR14, MTMR3, MTOR, MVB12A, MYC, MYD88, MYL3, MYOCD, NACC1, NAF1, NAMPT, NBR1, NCF1, NCKAP1, NCOA4, NCR3, NDRG1, NEU3, NFE2L2, NFKB1, NFKBIA, NFKBIB, NFKBID, NFKBIE, NFKBIZ, NGF, NHLRC1, NKX2-3, NLRC4, NLRP4, NLRP6, NLRX1, NOD1, NOD2, NOS1, NOS2, NOS3, NPC1, NQO1, NR1D1, NRAS, NRBF2, NRBP2, NRG1, NRG2, NRG3, NRG4, NUPR1, OCRL, OPA1, OPTN, OSTM1, P4HB, PAFAH1B2, PAK1, PARP1, PCGF1, PDK1, PDK2, PDK4, PDPK1, PEA15, PELP1, PEX14, PEX3, PEX5, PGAM5, PIK3C2A, PIK3C2B, PIK3C3, PIK3CA, PIK3CB, PIK3R1, PIK3R2, PIK3R4, PIM2, PINK1, PIP4K2A, PIP4K2B, PIP4K2C, PKM, PLA2G4A, PLCE1, PLCG1, PLD1, PLD2, PLEKHF1, PLG, PLK2, POLDIP2, POLG, PPARG, PPFIA4, PPP1R15A, PPP2CA, PPP2CB, PPP2R1A, PPP2R1B, PPP2R2B, PPP2R2C, PPP2R2D, PPP2R3A, PPP2R3B, PPP2R3C, PPP2R5A, PPP2R5B, PPP2R5C, PPP2R5D, PPP2R5E, PRKAA1, PRKAA2, PRKAB1, PRKAR1A, PRKCA, PRKCB, PRKCD, PRKCG, PRKCQ, PRKD1, PRKDC, PRKN, PRNP, PRR5, PSAP, PSEN1, PTEN, PTGER2, PTK6, PTPA, PTPN2, PTPN22, PYCARD, QSOX1, RAB11A, RAB12, RAB1A, RAB24, RAB32, RAB33B, RAB5A, RAB7A, RAC1, RAC3, RACK1, RAF1, RALA, RALB, RALGAPB, RAPGEF3, RASD2, RASIP1, RB1, RB1CC1, RCAN1, RELA, RGS19, RHEB, RICTOR, RIPK1, RNASEL, RNF152, RNF5, RNF7, ROCK1, ROCK2, RPS6KB1, RPTOR, RRAGA, RRAGB, RRAGC, RRAGD, RUBCN, RUNX1, RYR2, S100A8, S100A9, S1PR3, SAR1A, SCD, SCOC, SDHB, SERPINA1, SERPINH1, SESN1, SESN2, SGSM2, SH3BP4, SH3GLB1, SHC1, SIDT2, SIK2, SIN3A, SIN3B, SIRT1, SIRT2, SIRT6, SLC1A5, SLC33A1, SLC3A2, SLC7A5, SMAD2, SMAD4, SMPD1, SMYD3, SNAI1, SNAP29, SNCA, SNF8, SNRPE, SOAT1, SOD1, SOD2, SORCS2, SOS1, SOX2, SPHK1, SPNS1, SPP1, SPTLC1, SPTLC2, SPTSSA, SQSTM1, SREBF2, SRPX, ST13, STAM, STAM2, STAT1, STIM1, STING1, STK11, STK38, STUB1, STX17, STX7, STX8, SUPT20H, SUPT5H, SVIP, SYNPO2, TAB2, TAB3, TACR2, TAS1R3, TBC1D10A, TBC1D10B, TBC1D10C, TBC1D14, TBC1D16, TBC1D17, TBC1D25, TBC1D4, TBC1D5, TBC1D7, TBC1D9, TBC1D9B, TBK1, TCHP, TCIRG1, TECPR1, TELO2, TFE3, TFEB, TGFB1, THBS2, THPO, TICAM1, TICAM2, TIGAR, TLR1, TLR3, TLR4, TLR5, TLR6, TLR7, TLR9, TM9SF1, TMBIM6, TMEM59, TMEM74, TNF, TNFRSF10B, TNFSF10, TOMM7, TOP1MT, TP53, TP53INP1, TP53INP2, TP63, TP73, TPCN1, TPCN2, TRADD, TRAF1, TRAF2, TRAF6, TRAPPC1, TRAPPC10, TRAPPC2, TRAPPC3, TRAPPC4, TRAPPC5, TRAPPC6A, TRAPPC8, TRAPPC9, TRIB3, TRIM13, TRIM17, TRIM21, TRIM22, TRIM5, TRIM65, TRIM8, TSC1, TSC2, TSG101, TUFM, TUSC1, UBASH3B, UBB, UBC, UBE2A, UBE2D2, UBE2D3, UBE2L3, UBE2N, UBQLN1, UBR4, UCP2, ULK1, ULK2, ULK3, USP10, USP13, USP19, USP30, USP33, UVRAG, VAMP3, VAMP7, VAMP8, VCP, VDAC1, VDAC2, VDAC3, VEGFA, VMP1, VPS13A, VPS16, VPS18, VPS25, VPS28, VPS33A, VPS36, VPS37A, VPS37B, VPS37C, VPS37D, VPS39, VPS41, VPS51, VTI1A, VTI1B, WAC, WASHC1, WDFY3, WDR24, WDR45, WDR45B, WDR6, WIPI1, WIPI2, XBP1, XPO1, YWHAQ, ZBTB24, ZC3H12A, ZFYVE1, ZKSCAN3

Column: IJOG-2025-9962311-s001.xlsx-Sheet1-Supplementary_Table_2_Primer_information
Genes (7): GAPDH, HMOX1, HSPB8, MYOCD, NCF1, RYR2, TBC1D10C

Column: IJOG-2025-9962311-s003.xlsx-Supplementary_Table_3-Supplementary_Table_4_mrna-TF_network
Genes (170): ARID3A, ARNT, ASCL1, ASCL2, ATF3, BACH1, BACH2, BCL11A, BCL3, BCL6, BCOR, BHLHE40, BRD2, BRD3, BRD4, CBFB, CBX8, CDK8, CDK9, CEBPA, CEBPB, CEBPD, CHD1, CLOCK, CREB1, CREBBP, CTBP2, CTCF, CTCFL, DDX5, E2F1, E2F4, E2F6, E2F7, EBF1, EGR1, EHF, ELF1, ELK1, ELK3, EP300, ERG, ESR1, ETS1, ETS2, ETV1, ETV5, EWSR1, FLI1, FOS, FOSL1, FOSL2, FOXA1, FOXA2, FOXD2, FOXM1, FOXP1, FOXP2, FOXP3, GABPA, GATA1, GATA3, GATA4, GMEB2, GTF2I, HCFC1, HDAC1, HDAC2, HINFP, HNF4A, HNF4G, IRF1, IRF4, JMJD6, JUN, JUNB, JUND, KDM4C, KDM5B, KLF1, KLF4, KLF5, KLF9, LMNB1, LMO2, MAFF, MAFG, MAFK, MAX, MAZ, MECOM, MED1, MED12, MEF2A, MITF, MNT, MXI1, MYB, MYC, MYH11, MYOD1, NCOR2, NFE2, NFE2L2, NFIC, NFYA, NFYB, NIPBL, NOTCH1, NR2F2, NRIP1, ORC1, OTX2, PAX5, PBX1, PBX3, PGR, PHF8, POLR2A, POU2F1, PPARG, RAD21, RBBP5, RBPJ, RNF2, RUNX1T1, RUNX3, RYBP, SAP30, SFMBT1, SIN3A, SIX5, SMAD3, SMARCA4, SMARCB1, SMC1A, SMC3, SP1, SP4, SPI1, SPIB, SRC, SRF, STAG1, STAT3, SUMO2, SUZ12, TAF1, TAF3, TBP, TCF12, TCF21, TCF3, TEAD4, TF, TFAP2A, TFAP2C, TFAP4, UBTF, USF1, USF2, VEZF1, WDR5, YY1, ZBTB17, ZBTB7A, ZC3H8, ZEB1, ZNF263, ZNF384

Column: IJOG-2025-9962311-s003.xlsx-Supplementary_Table_3-Unnamed_1
Genes (5): HMOX1, HSPB8, MYOCD, RYR2, TBC1D10C
